Paper: PMC10635218
Gene lists read by software from the paper's tables and supplementary files (Rummagene). Names were converted to human gene symbols, whatever the organism studied; row order is not kept.

Column: media-1.xlsx-S1-Table_S1_List_of_181_cancer_predisposition_genes_screened_in_analysis_of_Texas_KCS_proband_exomes
Caption: cancer probands were analyzed for variants within a list of 181 cancer predisposition genes (**Additional File 1: Table S1**)  Additional File 1.Table S1. List of 181 cancer predisposition genes screened in analysis of Texas KCS proband exomes. Table S2. List of oligonucleotides used in in vitro splice assay. Table S3. List of nearby benign variants identified in gnomAD and used in in vitro splice assay. Table S4. Overview of 23 variants resulting from the SpliceAI screen of variants submitted to the ClinVar Database with CADD score, maximum SpliceAI delta score, and the relative position of predicted splice site loss or gain
Genes (178): RAD51D BRAF MAP2K2 SPOP APOBEC3B NSD1 FAS XPA PMS2 ATM RECQL TERT SMARCE1 RFWD3 CXCR4 FAT1 RET NBN BAP1 FH FANCE CDKN2A PTCH1 BRIP1 NF2 CDC73 CYLD BRCA2 PIK3CA SRY ETV6 FANCG AKT1 HMBS PRSS1 BRCA1 SLX4 FANCA CDH1 FEN1 TSC2 MTAP GATA2 HOXB13 MLH1 SUFU EZH2 PAX5 WAS CDH10 DICER1 SDHAF2 FANCC PMS1 PTPN11 FAH POLH MITF LMO1 ERCC4 SMARCA4 SDHA ERCC1 SETBP1 WT1 PDGFRA IKZF1 FLCN MRE11 HRAS POLE PRKAR1A KDR APC AR BARD1 FANCD2 MAP2K1 SOS1 UROD BLM GREM1 NF1 POLD1 MEN1 RUNX1 COL7A1 RNF43 CHEK2 TSHR STK11 MUTYH STAT3 RB1 PRF1 ERCC3 WRN DKC1 MET TGFBR1 RHBDF2 NRAS LZTR1 MAX CTNNA1 GJB2 GBA1 TSC1 MSH3 ERBB4 RAD51 POLQ SDHB DOCK8 POT1 CDK4 CBL SH2B3 ATR ERCC2 ITK CDKN2B XPC TMEM127 PTPN13 EPCAM SDHC NTHL1 FANCL BUB1B EXT2 ERCC5 RAD50 GPC3 MSH2 AXIN2 DIS3L2 HNF1A SMAD4 MPL KRAS ELANE BMPR1A VHL RAD51C SLC25A13 SMARCB1 RPS20 SDHD SBDS MSH6 FANCM CDKN1B ALK DDB2 RECQL4 HFE FANCF PTEN SMAD3 CREBBP ABCB11 TP63 TP53 PHOX2B DDX41 PDGFRB EXT1 KIT PALB2 NOTCH3 EGFR CEBPA SH2D1A RAF1 TGFBR2 SERPINA1 GATA1

Column: media-1.xlsx-S4-Unnamed_1
Genes (12): RUNX1 CDH1 MYH7 ATM CDH23 PTEN FBN1 UBE3A DICER1 PALB2 MTOR USH2A
